Gene lists read by software from the paper's tables and supplementary files (Rummagene). Names were converted to human gene symbols, whatever the organism studied; row order is not kept.

Genes (16): CCNA2, DLG2, PRKCB, MBP, KIF11, CCNB2, BIRC5, PRKCZ, CDH1, CDK1, CDK2, BUB1, ERBB3, AURKB, CCNB1, AURKA
Column: mmr-18-03-2715.nxml--A_Top_nodes_among_genes_that_were_significantly_upregulated_in_glioma_samples_compared_with_controls_in_the_GSE31262_microarray
Caption: the upregulated CDK1 (degree=88) and downregulated CDH1 (degree=41), were highlighted in the PPI network (**Table III**)  Top 15 gene nodes in the protein-protein interaction networkGeneCDK1CDC20, PLK1, TOP2ACDK2CCNB1AURKBCCNB2BIRC5PCNA, MAD2L1BUB1AURKACCNA2KIF11B, Top nodes among genes that were downregulated in glioma samples compared with controls in the GSE31262 microarrayCDH1DLG2RHOG, ERBB4ERBB3MBPGNAI1, SOX10, NGFRRHOU, FOXO1TUBB4A, TJP1PRKCZPRKCB

Paper: PMC6102685
